Paper: PMC8019736
Source: Rummagene, which extracts columns of genes from supplementary tables. Genes are given as human symbols even where the study used another organism, and not in the table's order.

Column: fmed-08-614829.nxml--Gene
Caption: proteins take place in vivo. Fifteen proteins maximized the discrimination between SLE and LN (**Table 1**)  List of the fifteen NETs proteins that maximize the discrimination between SLE and LNVGLL3MAGOHBGLOD4MYCBP2WDR1ANXA1ENO1ESDNUTF2GSTO1DSG1SYTL3RAB11FIP1CADPS
Genes (14): GLOD4 VGLL3 NUTF2 CADPS ESD SYTL3 RAB11FIP1 MYCBP2 WDR1 GSTO1 DSG1 MAGOHB ENO1 ANXA1
